Paper: PMC12197558
Gene lists read by software from the paper's tables and supplementary files (Rummagene). Names were converted to human gene symbols, whatever the organism studied; row order is not kept.

Column: vaccines-13-00655.nxml-Table_1-Case_Number
Genes (10): C12orf57, C2, C3, C4A, C5, C6, C7, C9, PLAC8, SUPT20H
